Paper: PMC6252784
Gene lists read by software from the paper's tables and supplementary files (Rummagene). Names were converted to human gene symbols, whatever the organism studied; row order is not kept.

Column: cmar-10-6079.nxml--Gene
Caption: to find which genes were associated with survival. Twenty-nine genes were correlated with prognosis (**Table 1**)  Univariate Cox regression analysis: P<0.05LCATDNASE1L3ADH4TXNRD1GHRSPP2OGDHLVIPR1GNMTDBHPZPNCAPGSLC22A1HSD17B13AFMHGFACCRHBPBHMTSPINK1FBP1AKR1B10GLYATL1KLKB1RDH16CHST4PGLYRP2PROZEPHX2ALDH8A1
Genes (29): ADH4 AFM AKR1B10 ALDH8A1 BHMT CHST4 CRHBP DBH DNASE1L3 EPHX2 FBP1 GHR GLYATL1 GNMT HGFAC HSD17B13 KLKB1 LCAT NCAPG OGDHL PGLYRP2 PROZ PZP RDH16 SLC22A1 SPINK1 SPP2 TXNRD1 VIPR1
